Paper: PMC7104513
Source: Rummagene, which extracts columns of genes from supplementary tables. Genes are given as human symbols even where the study used another organism, and not in the table's order.

Column: 12864_2020_6679_MOESM3_ESM.xls-Human_nucleolar_proteins-Unnamed_2
Caption: sapiens nucleolar proteins and their corresponding sequences were retrieved from the Nucleolar Proteome Database NOPdb**3**  Additional file 3: Supplementary Table S3. The IDs and sequences of the nucleolar proteins of Homo sapiens, A. thaliana, and S. cerevisiae used in this work
Genes (2191): A1CF, A2M, AASS, AATF, ABCA4, ABCB7, ABCC4, ABCC5, ABCE1, ABCF1, ABHD10, ABT1, ACAA1, ACAA2, ACAD10, ACAD9, ACADM, ACADS, ACADVL, ACAT1, ACLY, ACO2, ACOT1, ACOT13, ACOT2, ACOT9, ACP1, ACSM2A, ACTA1, ACTA2, ACTB, ACTC1, ACTG2, ACTL6A, ACTN1, ACTN2, ACTN3, ACTN4, ACTR1A, ACTR2, ACTR3, ACTR3B, ADAR, ADARB2, ADGRE1, ADH5, ADK, ADORA3, ADPGK, AEBP1, AFG2B, AFG3L2, AGAP9, AGPAT1, AGPS, AHCTF1, AHNAK, AHNAK2, AHSA1, AIFM1, AIMP2, AK1, AK2, AK3, AKAP12, AKAP17A, AKAP6, AKAP9, AKR1C1, AKR1C3, ALB, ALDH18A1, ALDH1B1, ALDH1L2, ALDH2, ALDH3A1, ALDH5A1, ALDH7A1, ALDOA, ALDOC, ALKBH5, ALX3, ALYREF, AMOTL2, AMPD1, AMPD3, AMT, ANAPC7, ANK1, ANKDD1A, ANKFY1, ANKRD18A, ANKRD30B, ANLN, ANP32A, ANP32B, ANP32E, ANXA1, ANXA2, ANXA5, ANXA6, AP1B1, AP1G2, AP2B1, AP3B1, AP3B2, APEX1, API5, APMAP, APOA1, APOB, APOBEC3D, APOE, APOO, APRT, APTX, AQR, ARCN1, ARF1, ARF3, ARF4, ARF5, ARF6, ARG2, ARHGAP22, ARHGAP24, ARHGDIA, ARHGDIB, ARHGEF1, ARHGEF17, ARHGEF2, ARHGEF9, ARID3C, ARL1, ARL3, ARL6IP4, ARMC10, ARNT2, ARPC1A, ARPC1B, ARPC2, ARPC3, ARPC4, ARPC5, ARPC5L, ASAH1, ASAH2B, ASAP2, ASB4, ASF1A, ASS1, ASXL1, ATAD3A, ATAD3B, ATG9B, ATIC, ATM, ATP2B3, ATP5F1A, ATP5F1B, ATP5F1C, ATP5F1D, ATP5IF1, ATP5ME, ATP5MF, ATP5MG, ATP5MK, ATP5PB, ATP5PD, ATP5PO, ATP6V1G2, ATR, ATRX, ATXN10, ATXN7L2, AURKA, AURKB, AURKC, BAG2, BANF1, BAZ1B, BCAS2, BCCIP, BCS1L, BHLHE22, BICRA, BID, BLK, BLM, BLVRB, BMS1, BOLA2, BOP1, BPTF, BRI3BP, BRIX1, BRPF1, BST2, BTF3, BTK, BTN3A3, BUB3, BUD23, BUD31, BYSL, BZW1, BZW2, C10orf88, C12orf43, C18orf32, C19orf53, C1QBP, C1orf35, C4A, C5orf24, C6orf141, CACNA2D3, CACYBP, CAD, CALD1, CALR, CAND1, CANX, CAPG, CAPN7, CAPNS2, CAPRIN1, CARD10, CARD8, CARS2, CASP8AP2, CAV1, CAVIN1, CBFB, CBR1, CBR3, CBR4, CBS, CBX1, CBX5, CCDC137, CCDC170, CCDC171, CCDC183, CCDC51, CCDC57, CCDC59, CCDC6, CCDC66, CCDC86, CCL28, CCNB1, CCNB2, CCND3, CCNK, CCR9, CCT2, CCT3, CCT4, CCT5, CCT6A, CCT7, CCT8, CD44, CD63, CD9, CDAN1, CDC73, CDK12, CDK13, CDK14, CDK15, CDK17, CDK18, CDK2, CDK20, CDK3, CDK4, CDK5, CDK5R2, CDK6, CDK7, CDK9, CDKN2A, CDKN2AIP, CEBPZ, CENPB, CENPC, CENPH, CENPO, CENPV, CEP112, CFAP20, CFAP263, CFL1, CFL2, CHAF1A, CHCHD3, CHD1, CHD2, CHD3, CHD4, CHD5, CHD7, CHD8, CHD9, CHI3L2, CHID1, CHLSN, CHPT1, CHST13, CILK1, CIRBP, CISD2, CKAP4, CKAP5, CKB, CLASP1, CLASP2, CLCF1, CLDN9, CLEC2D, CLIC4, CLNS1A, CLPP, CLPX, CLTC, CLTCL1, CMIP, CMPK1, CMSS1, CMYA5, CNN1, CNN2, CNTN2, CNTNAP4, COA3, COL12A1, COL1A1, COL1A2, COL2A1, COL3A1, COL6A1, COL6A2, COL6A3, COL9A2, COMT, COPA, COPB1, COPG1, COPG2, COPS2, COPS3, COPS7B, COPS8, COPZ1, CORO1A, CORO1C, CORO6, COTL1, COX4I1, COX5A, COX5B, COX6B1, COX6C, COX7A2, COX7A2L, COXFA4, CPNE1, CPNE8, CPS1, CPSF6, CRABP2, CRACR2B, CRYL1, CS, CSE1L, CSNK1A1, CSNK1A1L, CSNK1D, CSNK1E, CSNK2A1, CSNK2A2, CSNK2A3, CSPP1, CSTB, CTDSPL2, CTNNB1, CTNNBL1, CTPS1, CTR9, CUL1, CUL4A, CUL4B, CUTA, CUTC, CYB5B, CYB5R3, CYC1, CYCS, CYFIP1, CYFIP2, CYLC1, CYRIB, DAD1, DAP3, DARS1, DARS2, DCAF13, DCHS2, DCTN2, DCTN3, DCTPP1, DCUN1D5, DCXR, DDB1, DDOST, DDT, DDX1, DDX10, DDX17, DDX18, DDX19A, DDX19B, DDX21, DDX23, DDX24, DDX27, DDX31, DDX39A, DDX3X, DDX3Y, DDX4, DDX41, DDX42, DDX46, DDX49, DDX5, DDX50, DDX51, DDX52, DDX54, DDX55, DDX56, DDX6, DECR1, DEF8, DEK, DENR, DEPDC1, DES, DESI2, DHX15, DHX16, DHX30, DHX33, DHX36, DHX37, DHX8, DHX9, DIAPH1, DIMT1, DIP2B, DIS3, DKC1, DLAT, DLD, DLG5, DLST, DMRT3, DNAAF9, DNAH17, DNAJA1, DNAJA2, DNAJB1, DNAJC10, DNAJC11, DNAJC19, DNAJC8, DNAL1, DNM2, DNM3, DNMBP, DNMT1, DNPH1, DNTTIP2, DOCK2, DOCK5, DONSON, DPM1, DRC10, DSP, DSTN, DTNA, DTX1, DUOX2, DUSP11, DUT, DYNC1H1, DYNLL1, DYNLL2, DYNLRB1, EBNA1BP2, ECH1, ECHS1, ECI1, ECPAS, EDF1, EEF1A1, EEF1A2, EEF1B2, EEF1D, EEF1E1, EEF1G, EEF2, EEIG2, EFTUD2, EHD2, EHD4, EID3, EIF1, EIF1AX, EIF1AY, EIF2A, EIF2AK2, EIF2B4, EIF2S1, EIF2S2, EIF2S3, EIF3A, EIF3B, EIF3CL, EIF3E, EIF3F, EIF3K, EIF3M, EIF4A1, EIF4A2, EIF4A3, EIF4G1, EIF4G3, EIF5A, EIF5A2, EIF5AL1, EIF5B, EIF6, ELAVL1, ELL2, ELOA, ELOB, ELP3, EMG1, EMILIN1, EMILIN2, ENO1, ENO2, ENO3, ENOSF1, EPHB6, EPPK1, EPRS1, EPX, ERCC2, ERCC3, ERCC6L, ERG, ERH, ERMP1, ERP29, ESF1, ESYT1, ETF1, ETFA, ETHE1, EWSR1, EXOSC1, EXOSC10, EXOSC2, EXOSC3, EXOSC4, EXOSC5, EXOSC6, EXOSC7, EXOSC8, EXOSC9, EZR, F2, F5, FAHD1, FAIM, FAM153A, FAM162A, FAM186B, FAM50A, FAM76A, FAM76B, FANCC, FANCD2, FANCI, FARSA, FARSB, FASN, FASTKD4, FAU, FBL, FBLN1, FBXO10, FBXO28, FBXW4, FCF1, FCN2, FECH, FEM1B, FEN1, FERMT3, FGF2, FGFR1, FGFR2, FGFR3, FGFR4, FGR, FH, FHAD1, FHL1, FILIP1L, FKBP10, FKBP4, FLNA, FLNB, FLNC, FMO3, FN1, FNDC1, FOCAD, FOXRED1, FPR2, FREM2, FRG1, FSAF1, FSCN1, FSD1L, FTSJ3, FUS, FXR1, FYN, FYTTD1, G6PD, GABBR1, GALNT5, GANAB, GAPDH, GAR1, GAREM2, GART, GBF1, GBX1, GCHFR, GCN1, GEMIN4, GFAP, GFM1, GFPT1, GGCT, GIGYF2, GLG1, GLOD5, GLRX3, GLRX5, GLS, GLS2, GLUD1, GLUD2, GMFB, GNAI2, GNB4, GNG2, GNL2, GNL3, GNL3L, GNPDA1, GNPDA2, GOLGA5, GOLPH3, GOLPH3L, GOT2, GPATCH4, GPD2, GPI, GRB7, GRIN3B, GRK2, GRK3, GRK5, GRK6, GRPEL1, GRSF1, GRWD1, GSK3B, GSN, GSTK1, GSTM3, GSTO1, GSTP1, GTF2B, GTF2F1, GTF2F2, GTF2H1, GTF2H2, GTF2I, GTF3A, GTPBP4, GUCY2D, H1-0, H1-1, H1-10, H1-2, H1-3, H1-4, H1-5, H1-6, H2AC1, H2AC12, H2AC20, H2AC21, H2AC25, H2AC6, H2AC7, H2AJ, H2AX, H2AZ1, H2AZ2, H2BC1, H2BC11, H2BC12, H2BC12L, H2BC13, H2BC14, H2BC15, H2BC18, H2BC21, H2BC26, H2BC3, H2BC5, H2BC9, H3-4, H4C7, HACL2, HADH, HADHA, HADHB, HAGH, HAT1, HBB, HBE1, HBEGF, HBS1L, HCCS, HCK, HDAC1, HDAC2, HDHD5, HDLBP, HEATR1, HECW2, HFM1, HGH1, HIBADH, HIBCH, HIGD1A, HINT1, HK1, HLTF, HMGA1, HMGA2, HMGB1, HMGB2, HMGCL, HNRNPA0, HNRNPA1, HNRNPA2B1, HNRNPA3, HNRNPAB, HNRNPC, HNRNPCL1, HNRNPD, HNRNPDL, HNRNPF, HNRNPH1, HNRNPH2, HNRNPH3, HNRNPK, HNRNPL, HNRNPLL, HNRNPM, HNRNPR, HNRNPU, HNRNPUL1, HOXD11, HP1BP3, HPDL, HRG, HS2ST1, HS3ST1, HSD17B10, HSD17B4, HSDL2, HSP90AA1, HSP90AB1, HSP90B1, HSPA1L, HSPA2, HSPA4, HSPA4L, HSPA5, HSPA6, HSPA8, HSPA9, HSPB1, HSPB9, HSPD1, HSPE1, HSPG2, HSPH1, HTT, HUS1B, HUWE1, HYOU1, IARS1, IARS2, IDH1, IDH2, IDH3A, IDH3B, IDH3G, IFI16, IGF2BP1, IK, IL18, ILF2, ILF3, ILK, IMMT, IMP3, IMP4, IMPDH2, INCENP, ING2, INTS12, INTS3, IPO4, IPO5, IPO7, IPO9, IQGAP1, IRS2, ISG15, ISG20L2, ITGA5, ITGAV, ITGB1, ITIH3, ITPA, ITPR3, IVD, JUP, KANSL2, KARS1, KCNA5, KCNAB1, KCNAB2, KCNQ3, KDELR1, KDELR2, KDM1A, KDM2A, KDM3B, KEAP1, KHDRBS1, KIAA1549, KIF11, KIF12, KIF23, KIF2B, KIF2C, KIF4B, KIF5A, KIFC1, KIN, KLHL41, KMT2E, KPNA1, KPNA2, KPNA3, KPNA4, KPNA5, KPNA6, KPNB1, KRI1, KRR1, KRT1, KRT10, KRT13, KRT14, KRT15, KRT16, KRT17, KRT18, KRT19, KRT2, KRT20, KRT24, KRT25, KRT26, KRT27, KRT28, KRT3, KRT31, KRT32, KRT33A, KRT33B, KRT34, KRT35, KRT36, KRT37, KRT38, KRT4, KRT5, KRT6A, KRT6B, KRT6C, KRT7, KRT71, KRT72, KRT73, KRT74, KRT75, KRT76, KRT77, KRT78, KRT79, KRT8, KRT80, KRT81, KRT82, KRT83, KRT84, KRT85, KRT86, KRT9, KRTAP3-3, KSR1, KYAT3, L2HGDH, LAGE3, LARP1, LARP1B, LARP7, LARS1, LAS1L, LCK, LCMT2, LCP1, LDHA, LDHB, LENG1, LENG8, LETM1, LGALS1, LGI1, LIG1, LIG3, LIMD2, LLPH, LMNA, LMNB1, LMO4, LNPEP, LONP1, LOXHD1, LOXL2, LRPPRC, LRRC59, LRRCC1, LRRK1, LRRK2, LSM1, LSM2, LTC4S, LTK, LUC7L, LUC7L2, LUC7L3, LY6G5B, LYAR, LYN, LYRM7, M6PR, MACROH2A1, MACROH2A2, MAD2L1, MAG, MAGEB3, MAGED2, MAGI3, MAGOH, MAK, MAK16, MANF, MAOA, MAOB, MAP3K4, MAP4K2, MAP4K4, MAP7D1, MAPKAPK2, MAPRE1, MAT2A, MATK, MATR3, MBD1, MBD2, MBOAT7, MCCC2, MCM2, MCM3, MCM4, MCM5, MCM6, MCM7, MCTS1, MCU, MDC1, MDH2, MDN1, MECR, MED10, MED11, MED14, MED20, MED21, MED23, MEMO1, METAP1, METTL26, MGRN1, MGST1, MGST3, MICOS10, MIF, MIMS1, MIS18A, MIS18BP1, MITD1, MKI67, MLH1, MLKL, MMAA, MMAB, MMP14, MMP27, MMS19, MMUT, MNAT1, MNDA, MOGS, MORC2, MORF4L1, MPHOSPH10, MPHOSPH6, MPO, MPP2, MRC2, MRE11, MRM3, MROH7, MROH8, MRPL11, MRPL12, MRPL14, MRPL15, MRPL17, MRPL19, MRPL2, MRPL22, MRPL24, MRPL3, MRPL34, MRPL37, MRPL38, MRPL4, MRPL44, MRPL46, MRPL47, MRPL48, MRPL49, MRPL50, MRPL53, MRPL55, MRPL57, MRPL58, MRPS10, MRPS17, MRPS2, MRPS21, MRPS23, MRPS27, MRPS28, MRPS33, MRPS35, MRPS7, MRPS9, MRRF, MRTO4, MSH2, MSH6, MSN, MT-ATP6, MT-CO2, MT-CYB, MT1B, MT1G, MT4, MTARC1, MTARC2, MTCH2, MTDH, MTHFD1L, MTHFD2, MTPN, MTREX, MTX1, MTX2, MUC16, MUSK, MUTYH, MVP, MYBBP1A, MYCBPAP, MYH10, MYH11, MYH14, MYH6, MYH9, MYL6, MYLK2, MYO18A, MYO1C, MYO6, MYO9A, MYOF, NACA, NADK2, NAP1L1, NAPA, NAPB, NARS2, NASP, NAT10, NCAPD2, NCAPD3, NCAPG, NCAPG2, NCBP1, NCOA4, NDUFA10, NDUFA11, NDUFA12, NDUFA13, NDUFA5, NDUFA8, NDUFA9, NDUFAF2, NDUFAF3, NDUFB10, NDUFB3, NDUFB4, NDUFB5, NDUFB9, NDUFC2, NDUFS1, NDUFS2, NDUFS3, NDUFS5, NDUFS6, NDUFS7, NDUFS8, NDUFV1, NDUFV2, NDUFV3, NECTIN3, NEK10, NELFE, NEUROD4, NFS1, NGDN, NHP2, NID1, NIFK, NIP7, NIPBL, NIPSNAP1, NIPSNAP2, NIPSNAP3A, NKRF, NLE1, NLRP4, NMD3, NME1, NOA1, NOB1, NOC2L, NOC3L, NOC4L, NOL10, NOL11, NOL12, NOL6, NOL7, NOL8, NOL9, NOLC1, NOM1, NONO, NOP10, NOP14, NOP16, NOP53, NOP56, NOP58, NOP9, NOPCHAP1, NOSIP, NPC1, NPHP4, NPM1, NPM3, NPY5R, NR2E1, NRAS, NSA2, NSD2, NSMCE1, NSMCE3, NSMCE4A, NSUN5, NT5DC2, NT5E, NUCLEOLIN, NUDC, NUDT12, NUDT16L1, NUDT21, NUMA1, NUMBL, NUP155, NUP205, NUP210, NUSAP1, NVL, NXF1, OAF, OAT, ODAD2, OGDH, OGDHL, OGFOD2, OIP5, OLA1, OR14J1, OR4C16, OR8J1, ORC3, ORC4, ORC5, OTUB1, OTUB2, OTUD6B, OXCT1, OXCT2, P3H1, P4HA3, P4HB, PA2G4, PABPC1, PABPC4, PACSIN3, PADI6, PAFAH1B2, PAICS, PAIP1, PAK1IP1, PAPPA2, PARG, PARN, PARP1, PARVG, PAX8, PC, PCBD1, PCBP1, PCBP2, PCBP3, PCDHGA5, PCDHGC3, PCID2, PCK2, PCMT1, PCNA, PCNP, PDCD11, PDCD2L, PDCD5, PDCD6, PDCD6IP, PDE11A, PDE4D, PDHA1, PDHA2, PDHB, PDIA3, PDIA6, PDLIM5, PDLIM7, PDS5A, PDS5B, PDXK, PEAK1, PEBP1, PELP1, PES1, PFDN1, PFDN2, PFDN4, PFDN5, PFDN6, PFKP, PFN1, PFN2, PGAM5, PGD, PGK1, PGK2, PGLS, PGRMC1, PGRMC2, PHB1, PHB2, PHF5A, PHF6, PHGDH, PICALM, PIDD1, PINX1, PIP5K1A, PIWIL2, PKHD1, PKLR, PKM, PKP3, PLD3, PLD5, PLEC, PLEK, PLEKHG1, PLEKHO2, PLG, PLIN3, PLP2, PLRG1, PLS3, PLXNB3, PMPCB, PNKP, PNO1, PNPT1, POLDIP2, POLE3, POLR1A, POLR1B, POLR1C, POLR1D, POLR1E, POLR1F, POLR1G, POLR1H, POLR2E, POLR2H, POLR2K, POLR2L, POLR3A, POMP, POP1, POP4, POP5, POP7, POSTN, POTEE, PPA1, PPA2, PPAN, PPFIA3, PPIA, PPIB, PPIE, PPIF, PPIH, PPOX, PPP1CA, PPP1CB, PPP1CC, PPP1R3D, PPP1R7, PPP2CB, PPP2R2A, PPP2R2B, PPP2R2D, PPP3CA, PPP3CB, PPP3CC, PPP4C, PQBP1, PRAF2, PRAME, PRCP, PRDM13, PRDM2, PRDM4, PRDX1, PRDX2, PRDX3, PRDX4, PRDX5, PRDX6, PRG2, PRIM2, PRKAG1, PRKCD, PRKCH, PRKDC, PRKRA, PRM3, PRORP, PRPF19, PRPF3, PRPF4, PRPF8, PRPH, PRPS1, PRPS2, PRR14L, PRRC2C, PRSS1, PRSS2, PRSS3, PSCA, PSD2, PSIP1, PSMA4, PSMA5, PSMA7, PSMA8, PSMB1, PSMB10, PSMB2, PSMB3, PSMB5, PSMB6, PSMC3, PSMC3IP, PSMD11, PSMD12, PSMD13, PSMD14, PSMD3, PSMD5, PSMD6, PSMD7, PSMD8, PSME3, PSME4, PSMG3, PSPC1, PTBP1, PTBP2, PTBP3, PTCD3, PTGES2, PTGES3, PTPA, PTPN6, PTRH2, PUM3, PUS1, PWP1, PWP2, PXDNL, PYCR1, PYCR2, PZP, RAB10, RAB11A, RAB11B, RAB12, RAB13, RAB14, RAB15, RAB1A, RAB1B, RAB2A, RAB2B, RAB30, RAB33B, RAB35, RAB37, RAB39B, RAB3A, RAB3B, RAB3C, RAB3D, RAB43, RAB4B, RAB5A, RAB5B, RAB5C, RAB6A, RAB6B, RAB7A, RAB8A, RAB8B, RABEPK, RAC1, RACK1, RAD21, RAD50, RAD51AP1, RAE1, RAI14, RALY, RALYL, RAN, RAP1A, RAP1B, RAPH1, RARS1, RARS2, RASGRF1, RASSF5, RAVER1, RBBP4, RBBP7, RBIS, RBM14, RBM19, RBM27, RBM28, RBM3, RBM34, RBM39, RBM4, RBM4B, RBM8A, RBMX, RBMXL2, RBP1, RBSN, RBX1, RCC1, RCC2, RCL1, RCN1, RDX, RECQL, RENBP, REXO4, RFC1, RFC2, RFC3, RFC4, RFC5, RHOA, RHOC, RHOJ, RIC8A, RIF1, RIOX1, RIOX2, RMP64, RNF20, RNF213, RNF38, RNF40, RNF44, RNF5, RNH1, RNPS1, ROMO1, RPA3, RPF1, RPF2, RPL10, RPL10A, RPL10L, RPL11, RPL12, RPL13, RPL13A, RPL14, RPL15, RPL17, RPL18, RPL18A, RPL19, RPL22, RPL22L1, RPL23, RPL23A, RPL24, RPL26, RPL26L1, RPL27, RPL27A, RPL28, RPL29, RPL3, RPL30, RPL31, RPL32, RPL34, RPL35, RPL35A, RPL36, RPL36AL, RPL37, RPL37A, RPL38, RPL39, RPL3L, RPL4, RPL5, RPL6, RPL7, RPL7A, RPL7L1, RPL8, RPL9, RPLP0, RPLP1, RPLP2, RPN1, RPN2, RPP14, RPP25, RPP25L, RPP30, RPP38, RPP40, RPRD1B, RPS10, RPS11, RPS12, RPS13, RPS14, RPS15A, RPS16, RPS17, RPS18, RPS19, RPS19BP1, RPS2, RPS20, RPS21, RPS23, RPS24, RPS25, RPS27, RPS27L, RPS29, RPS3, RPS3A, RPS4X, RPS4Y1, RPS4Y2, RPS5, RPS6, RPS7, RPS8, RPS9, RPSA, RRBP1, RRM1, RRN3, RRP1, RRP12, RRP15, RRP1B, RRP36, RRP8, RRP9, RRS1, RSL1D1, RSL24D1, RTCB, RTF2, RTN3, RTN4, RTRAF, RTTN, RUSC2, RUVBL1, RUVBL2, RYR3, S100A13, S100A16, S100A2, S100A4, S100A7, S100A8, S100A9, SACK1A, SAE1, SAMD3, SAP18, SAR1A, SAR1B, SARNP, SART1, SART3, SBNO1, SCIN, SCN1A, SCN2A, SCO1, SCRIB, SCUBE2, SDAD1, SDHA, SDHB, SDHC, SDHD, SEC11A, SEC22B, SEC23A, SEC61B, SEL1L2, SENP3, SERPINA12, SERPINC1, SERPINE1, SERPINE2, SERPINF1, SERPINH1, SET, SF3A3, SF3B2, SF3B3, SF3B6, SFN, SFPQ, SFXN1, SFXN3, SH2D3C, SH3BGRL, SH3GL3, SHMT1, SHMT2, SHOC2, SHROOM3, SIGMAR1, SIRPD, SIVA1, SKIC3, SKIC8, SKP1, SLC12A7, SLC1A5, SLC25A1, SLC25A10, SLC25A11, SLC25A12, SLC25A13, SLC25A18, SLC25A22, SLC25A24, SLC25A3, SLC25A31, SLC25A4, SLC25A43, SLC25A5, SLC25A6, SLC30A7, SLC35C1, SLC35E3, SLC37A2, SLC4A4, SLC7A14, SLFN11, SLFN13, SLFN5, SLIRP, SLIT1, SLTM, SLX9, SMARCA1, SMARCA2, SMARCA4, SMARCA5, SMARCC1, SMARCD2, SMARCE1, SMC1A, SMC2, SMC3, SMC4, SMC5, SMC6, SMDT1, SMNDC1, SMU1, SND1, SNRNP200, SNRNP40, SNRNP70, SNRPA, SNRPA1, SNRPB, SNRPC, SNRPD1, SNRPD2, SNRPD3, SNRPE, SNRPF, SNRPG, SNRPN, SNTB2, SNU13, SNW1, SNX3, SOD1, SOD2, SOX8, SP6, SPAST, SPCS2, SPEN, SPI1, SPOUT1, SPR, SPRTN, SPTBN1, SPTBN5, SPTLC1, SRC, SRFBP1, SRI, SRM, SRP14, SRP19, SRP68, SRP72, SRP9, SRPK1, SRPRB, SRSF1, SRSF10, SRSF2, SRSF3, SRSF4, SRSF5, SRSF6, SRSF7, SRSF8, SRSF9, SSB, SSBP1, SSR1, SSR3, SSR4, SSRP1, ST8SIA2, STAB2, STAG1, STAG2, STAT3, STAU1, STEEP1, STIP1, STK25, STMN1, STOML2, STRAP, STRBP, STXBP1, SUB1, SUCLA2, SUCLG1, SUCLG2, SUGT1, SUMO1, SUMO2, SUMO3, SUMO4, SUPT16H, SUPV3L1, SURF4, SURF6, SYF2, SYNCRIP, SYNE1, SYNM, SYNRG, SYTL3, TAF15, TAF2, TAGLN, TAGLN2, TALDO1, TAMM41, TAOK2, TARDBP, TARS1, TASOR2, TASP1, TBC1D17, TBCA, TBL3, TCEA1, TCERG1, TCOF1, TCP1, TCP11, TDRD9, TECR, TENM4, TENT4B, TERT, TEX10, TFAM, TFB1M, TFG, TFRC, TGFBI, TGM2, THBS1, TIGAR, TIMCC, TIMM13, TIMM23, TIMM23B, TIMM44, TIMM50, TIMM8A, TIMM8B, TIMM9, TKT, TLN1, TM2D2, TMA7, TMC4, TMED10, TMED2, TMED9, TMEM109, TMEM119, TMEM14C, TMEM177, TMEM256, TMEM268, TMEM33, TMEM43, TMPO, TMX1, TNC, TNPO1, TNPO2, TNPO3, TOM1, TOMM20, TOMM22, TOMM40, TOMM70, TOP1, TOP1MT, TOP2A, TOP2B, TOPBP1, TOR1AIP1, TOR4A, TP53TG5, TPD52, TPD52L2, TPI1, TPM1, TPM2, TPM3, TPM4, TPR, TPT1, TPTE, TPTE2, TRA2B, TRANK1, TRAP1, TREX1, TRIM22, TRIM23, TRIM28, TRIM41, TRIM47, TRIP12, TRMT10C, TRMT112, TRMT1L, TRMT2B, TRMT6, TRMT61A, TRPM6, TRRAP, TSFM, TSLIG3A, TSLIG3B, TSPYL1, TSR1, TST, TTBK1, TTF1, TTF2, TTN, TUBA1A, TUBA1B, TUBA1C, TUBA3E, TUBA4A, TUBA4B, TUBA8, TUBAL3, TUBB, TUBB1, TUBB2A, TUBB3, TUBB4B, TUBB6, TUBB8, TUBG1, TUBG2, TUFM, TUSC1, TXN, TXN2, TXNDC17, TXNDC2, TXNRD2, U2AF1, U2AF1L4, U2AF2, U2SURP, UAP1, UAP1L1, UBA1, UBA52, UBA6, UBAC2, UBE2D2, UBE2D3, UBE2I, UBE2L3, UBE2M, UBE2N, UBE2V2, UBOX5, UBTF, UCK2, UHRF2, UPF3B, UPP2, UQCC1, UQCR10, UQCRB, UQCRC1, UQCRC2, UQCRFS1, UQCRH, UQCRQ, URB1, URB2, USP13, USP25, USP28, USP36, USP7, USP9X, UTP11, UTP14A, UTP15, UTP18, UTP20, UTP23, UTP25, UTP3, UTP4, UTP6, VAMP2, VAMP3, VARS1, VAT1, VAV1, VCAN, VCF1, VCL, VCP, VDAC1, VDAC2, VDAC3, VIM, VPS13A, VPS29, VPS35, VPS9D1, VRK1, VTN, WAPL, WARS1, WASF2, WBP11, WDFY3, WDR1, WDR12, WDR18, WDR3, WDR35, WDR36, WDR43, WDR46, WDR5, WDR55, WDR74, WDR75, WDR82, WDR89, WIZ, WNK2, WNT16, WRN, WWOX, XPNPEP3, XPO1, XPO5, XRCC1, XRCC5, XRCC6, XRN1, XRN2, YARS1, YARS2, YBX1, YBX2, YES1, YME1L1, YWHAB, YWHAE, YWHAG, YWHAH, YWHAQ, YWHAZ, ZBTB48, ZC3H13, ZC3HAV1, ZCCHC7, ZCCHC9, ZCRB1, ZFC3H1, ZFR, ZMAT2, ZMYND8, ZNF106, ZNF169, ZNF207, ZNF326, ZNF367, ZNF391, ZNF469, ZNF512B, ZNF514, ZNF518A, ZNF586, ZNF593, ZNF607, ZNF622, ZNF629, ZNF706, ZNF778, ZNF875
